Gene lists read by software from the paper's tables and supplementary files (Rummagene). Names were converted to human gene symbols, whatever the organism studied; row order is not kept.

Genes (137): AACS AAK1 ACADS ACKR5 AHNAK2 ALG12 ALYREF ANKFY1 ANKRD10 ANKRD13C ANKRD23 ARHGEF16 ARHGEF3 ASAP1 ASPRV1 ATG2B ATM BRIX1 CAP2 CARMIL2 CASZ1 CCNY CDH15 CENPN CEP128 CEP41 CES3 CHCHD6 CLCN1 CLK4 CLSTN2 COQ8A CTBS DAP DCAF5 DHCR24 DIP2C DVL1 DYNC1H1 EML6 ERCC6 FAAP20 FAM171B FAM174A FBXL18 FEM1C FOXK1 FYCO1 FZR1 GFAP GSAP HDAC4 HSD17B8 HSPG2 INPP5A INPP5E IRF2 ITGAE KPNA6 LRRFIP1 MACROD1 MACROH2A1 MAP3K10 MAPRE1 MASTL MRPL23 MSRB1 NCK1 NDUFS7 NKPD1 NOL10 NPEPPS NTAQ1 OXT PARPBP PI4K2A PLCB3 PLCD1 PNKP PRDM4 PSMB1 QTGAL RAB13 RFXAP RTKN2 S100A3 SCFD2 SEMA4F SFXN1 SFXN5 SH3BP2 SHANK2 SLC12A7 SLC35D4 SLC36A1 SLC39A9 SLC45A1 SMYD4 SND1 SPMIP3 SSH2 SUMO3 SUPT16H TBC1D22A TBCD TFAP2A THOC3 TIMM23 TMCO4 TMEM120B TMEM263 TMEM52 TMEM94 TNRC6A TOMM6 TPX2 TRIM66 TXLNA UBTD1 USP43 UVRAG UVSSA VAC14 VPS52 VPS9D1 WDFY3 WDR18 WHR1 YWHAG ZBTB35 ZFHX3 ZFPM1 ZHX2 ZMIZ1 ZNF420 ZNF581 ZRANB3
Column: 12885_2020_7100_MOESM13_ESM.xlsx-ER_HER2-_single-locus-Unnamed_13
Caption: without correction for luminal status ER+/HER2-, TAM and AI single-locus signatures respectively (Additional File **13**)  Additional file 13. Survival analyses including luminal status. Reanalysis when also including luminal status in the (i) multivariable survival analysis, (ii) single-locus survival analysis, and (iii) risk score for the multi-locus signature

Genes (62): AACS AAK1 ALG12 ANKRD13C ASPRV1 ATM CENPN CES3 CHCHD6 CLK4 CLSTN2 CTBS DAP FAAP20 FAM174A FEM1C FZR1 GFAP HDAC4 HSD17B8 INPP5A IRF2 KPNA6 MACROD1 MACROH2A1 MAP3K10 MASTL MRPL23 MSRB1 NKPD1 NPEPPS PARPBP PI4K2A PLCB3 PNKP PRDM4 PSMB1 RFXAP RTKN2 SCFD2 SEMA4F SFXN5 SHANK2 SLC36A1 SLC39A9 SND1 SSH2 SUMO3 SUPT16H TBCD TFAP2A THOC3 TNRC6A TOMM6 TPX2 TXLNA UVSSA VAC14 YWHAG ZBTB35 ZFHX3 ZHX2
Column: 12885_2020_7100_MOESM4_ESM.xlsx-ER_HER2--Unnamed_11
Caption: To identify individual methylation loci associated with survival we fitted 320,50**4**  Additional file 4. Single-locus survival analysis. Results of single-locus survival analysis on ER+/HER2-, TAM and AI cohorts. For each CpG the results of the correlation analysis and of the differential methylation analysis of month 7 versus WT in the T47D RA experiment are also included

Genes (81): AAK1 ACOX2 ANKRD13C C1QTNF2 CABP4 CAP2 CAPN1 CCL2 CCN5 CES3 CUL1 DCTN2 DEF6 DOCK5 DRAM1 DYNC1LI2 ERCC6 ERMN FAAP20 FAM193A FARS2 FOXE1 GDE1 GDF10 GFAP GLO1 H2AC25 HDAC4 HEY2 HSD17B8 LIN7A LMX1A LRRC8B MAP3K10 MCF2L2 MLLT1 MOB3B MYH9 NAT14 NAV1 NPB NPM3 ONECUT3 PAX1 PGF PI4K2A PIEZO1 PPP1R42 PRDM2 PTPRG QNG1 QTGAL RFXAP SCFD2 SGCB SH3BP5L SIK1 SIK2 SLC25A33 SLC38A12 SLC39A9 SLC9A9 SNPH SOBP ST6GALNAC5 STAT5B SYNGAP1 THOC3 TMED3 TMEM222 TMSB15A TNKS UNC13D UVSSA VAC14 VPS9D1 WNT3 ZBTB39 ZFHX3 ZNF420 ZNF727
Column: 12885_2020_7100_MOESM7_ESM.xlsx-ER_HER2--Unnamed_6
Caption: with survival in a Cox proportional hazards model. This resulted in 203, 36 and 1**7**  Additional file 7. Multi-locus survival analysis. Results of multi-locus survival analysis on ER+/HER2-, TAM and AI cohorts. For each CpG the results of the correlation analysis and of the differential methylation analysis of month 7 versus WT in the T47D RA experiment are also included

Paper: PMC7368985
